Gene lists read by software from the paper's tables and supplementary files (Rummagene). Names were converted to human gene symbols, whatever the organism studied; row order is not kept.

Genes (157): ADAR, ADD1, ADD3, ALDOA, ANP32B, ANXA2, APOBEC3A, AQP9, ARF1, ARF6, ARL6IP4, ARRB2, ATOX1, ATP6V1B2, BBLN, BCL6, C5AR1, CALM1, CCR1, CD53, CD63, CDKN2D, CERS2, CFL1, CMPK2, CNN2, COX4I1, COX5B, COX7A2, CREG1, CST3, CTSB, CTSD, CYBA, DAZAP2, DOK2, DUSP1, DYNLL1, EEF1A1, EEF1B2, EEF2, EIF1, EIF2AK1, EIF3E, EIF3L, EPSTI1, ETS2, FGR, FOSB, FPR1, FTH1, FTL, GBP1, GLUL, GPX4, H1-2, H3-3A, HCLS1, HIF1A, HLA-A, HLA-B, HLA-DPA1, HLA-DPB1, HLA-DQA2, HLA-DRA, HLA-DRB5, IER2, IFI27, IFI44, IFI44L, IFI6, IFIT2, IFIT3, IFITM1, IFITM2, IFITM3, IL2RG, ISG15, ITGB2, LCP1, LGALS9, LILRA6, LILRB1, LILRB2, LITAF, LST1, LY6E, LYN, MAP3K8, MS4A4A, MT2A, MX1, MXD1, NAA38, NAMPT, NBEAL1, NDUFB11, NIBAN1, OAS1, PARP14, PIM1, PLAC8, PLEK, PLP2, PLSCR1, PNPLA2, POLR2L, PPIA, PRKCD, PSAP, PTK2B, PTP4A2, RAB1A, RAC2, RHOG, RNF213, RSAD2, S100A6, S100A8, S100A9, SAMHD1, SAMSN1, SEC61B, SEC61G, SELL, SERF2, SERPING1, SH3BGRL3, SHISA5, SLC2A3, SMAP2, SNX1, SOCS3, SP110, SPI1, TAP1, TMA7, TMBIM6, TMSB10, TNFSF10, TPM3, TPM4, TPP1, TRIB1, TYMP, UBA52, UBC, UCP2, UQCR11, VCAN, VIM, WAS, XAF1, YWHAZ, ZFP36, ZFP36L1, ZYX
Column: DataSheet_2.xlsx-S5_Consensus_Myl-Table_S5_This_table_identifies_the_consensus_DEGs_identified_for_myeloid_cell_types
Caption: Click here for additional data file

Genes (93): APOBEC3A, APOL6, ARF6, ARL6IP4, BCL3, BCL6, BRD2, CALR, CCR1, CD83, CDKN2D, CFL1, CMIP, CMPK2, CTSB, DDX60L, DYNLL1, EEF1A1, EGR1, EPSTI1, FGR, FOSL2, GBP1, GBP5, GRB2, H3-3A, HCLS1, HIF1A, HLA-A, HLA-C, IFI27, IFI44, IFI44L, IFI6, IFIT1, IFIT3, IFITM1, IFITM2, IFITM3, IRF1, IRF2BP2, IRF7, ISG15, ITGAX, ITGB2, KLF10, LCP1, LGALS9, LILRB2, LST1, LY6E, LYN, MT2A, MX1, MX2, NCOR2, NPM1, OAS2, OAS3, OGDH, PARP14, PARP9, PIM1, PIM3, PLEK, PSAP, RGCC, RNF213, RSAD2, SAMD9, SAMD9L, SF1, SHISA5, SOCS3, SP110, STAT1, TAGLN2, TAP1, TEX14, TLE3, TMSB4X, TPP1, TRIB1, TRIM22, U2AF2, UBA52, UCP2, WARS1, XAF1, YWHAZ, ZFP36, ZNF385A, ZYX
Column: DataSheet_2.xlsx-S5_Consensus_Myl-Unnamed_9
Caption: Click here for additional data file

Genes (58): ADAR, ANP32B, CALM1, CALR, CD69, CRIP1, CST3, CXCR4, DDX21, DDX24, DYNLL1, EIF2AK2, EPSTI1, FOSB, FTL, H1-10, H1-2, H1-3, H1-4, H3-3B, HSP90AB1, IFI44, IFI44L, IFI6, IFITM2, IL2RG, IL32, ISG15, JUND, LST1, LY6E, MX1, MX2, NBEAL1, NFKBIA, OAS2, PARP9, PIM1, PIM2, PLSCR1, PRDM1, S100A8, S100A9, SAMD9L, SELL, SOCS3, SP100, SP110, STAT1, STAT3, STK17B, TLN1, TMA7, TRIM22, TXNIP, XAF1, YWHAZ, ZFP36L2
Column: DataSheet_2.xlsx-S6_Consensus_Lymph-Table_S6_This_table_identifies_the_consensus_DEGs_identified_for_lymphoid_cell_types
Caption: Click here for additional data file

Genes (126): ACTG1, ADAR, ANP32B, APRT, ARIH1, ARL6IP4, ARPC1B, ATXN2L, CALR, CD69, CD74, CFL1, CLIC1, CNN2, CORO1A, COX4I1, CRIP1, CST3, CXCR4, CYBA, DAZAP2, DPYD, DUSP5, DYNLL1, EEF1A1, EEF2, EIF2AK2, EIF3F, EIF3L, ELMO1, EPSTI1, ERAP2, EWSR1, FTH1, FTL, GIMAP7, GNB1, H3-3A, HLA-C, HMGB2, IER2, IFI44, IFI44L, IFI6, IFITM1, IFITM2, IL16, IL2RG, IRF1, IRF2BP2, ISG15, JUN, JUND, KLF2, LAMTOR4, LENG8, LST1, MAP3K8, MAPK1IP1L, MICOS10, MX1, MX2, MYL12A, MZT2B, NAMPT, NAP1L1, NBEAL1, NDUFB1, NDUFB7, NEDD8, OAS2, PARP14, PARP9, PDE4D, PFDN5, PIAS1, PIM2, PLSCR1, PNPLA2, POLR2L, PPDPF, PRKX, PTPN1, RAB11B, RABGAP1L, RAC2, RNF149, RNF19A, RUNX3, S100A6, S100A8, S100A9, S1PR4, SELL, SERF2, SF1, SHFL, SLFN12L, SMAP2, SP100, SP110, SPCS2, STAT1, STK17B, TAGLN2, TAP1, TBC1D10C, TLE5, TMA7, TMSB10, TMSB4X, TNFAIP3, TRIM22, TSPO, TYROBP, U2AF2, UBA52, UCP2, UQCR11, VAMP2, WAS, WHAMM, XAF1, YWHAZ, ZFP36, ZFP36L2
Column: DataSheet_2.xlsx-S6_Consensus_Lymph-Unnamed_14
Caption: Click here for additional data file

Genes (1111): AAK1, ABHD5, ABRACL, ABTB1, ACSL1, ACTB, ACTG1, ACTN4, ACTR2, ADAM8, ADAR, ADD3, ADISSP, ADSS2, AGPS, AIF1, AIG1, AK2, AKAP13, ALDH2, ALDH3B1, ALOX5, ALOX5AP, ALPL, ALYREF, AMPD3, ANAPC11, ANAPC5, ANKRD12, ANKRD28, ANKRD44, ANP32A, ANP32B, ANP32E, ANXA1, ANXA3, ANXA4, ANXA6, AP1S2, AP2S1, AP3S1, APAF1, APBB1IP, APLP2, APMAP, APOBEC3A, APOL6, APP, APPL1, AQP9, ARFGEF1, ARG1, ARHGAP25, ARHGAP26, ARHGAP30, ARHGAP9, ARHGDIA, ARHGDIB, ARID1B, ARID4B, ARL8B, ARLN, ARPC2, ARPC4, ARPC5, ARPP19, ARRB2, ASAH1, ATAD2, ATF4, ATG16L2, ATOX1, ATP2A3, ATP2B1, ATP6AP1, ATP6AP2, ATP6V0E1, ATP6V1B2, ATP8A1, ATP8B4, ATXN2L, AZIN1, AZU1, B2M, B4GALT5, BANF1, BASP1, BAZ1A, BAZ1B, BCL2A1, BCL6, BEX1, BLOC1S1, BNIP3L, BOD1L1, BPI, BRI3, BRI3BP, BST1, BTF3, BTG1, BTG2, BUB3, C11orf58, C12orf57, C19orf38, C1orf162, C3AR1, C5AR1, C9orf78, CACYBP, CALM1, CALM3, CALR, CAMKK2, CAMP, CANX, CAP1, CAPG, CAPNS1, CAPZA2, CARD16, CASP1, CASP4, CAST, CAT, CBX3, CBX5, CCDC125, CCDC88A, CCND2, CCND3, CCNL1, CCPG1, CD14, CD164, CD37, CD44, CD46, CD47, CD53, CD55, CD59, CD63, CD74, CDA, CDC42EP3, CDC42SE1, CDC50A, CDCA7L, CDK2AP2, CDKN2D, CEACAM1, CEBPB, CEBPD, CEBPE, CELF2, CENPU, CERS6, CERT1, CFL1, CFLAR, CFP, CHCHD2, CHD7, CHIT1, CHMP2A, CIB1, CIRSR, CITED2, CITED4, CKAP4, CKLF, CLEC12A, CLEC2B, CLEC4E, CLEC5A, CLEC7A, CLIC1, CLINT1, CLTA, CMTM2, CMTM7, CNBP, CNN2, CNOT1, CNTRL, COL17A1, COMMD6, CORO1A, CORO2A, COTL1, COX17, COX4I1, COX5A, COX5B, COX6C, COX7A2, COX7A2L, COX7B, COX7C, COX8A, COXFA4, CPD, CPNE1, CPNE2, CPNE3, CPPED1, CPSF6, CR1, CREB5, CREBBP, CREBRF, CREG1, CRTAP, CS, CSF2RB, CSF3R, CSGALNACT1, CSGALNACT2, CST7, CSTA, CSTB, CTSC, CTSD, CTSG, CTSS, CXCR1, CXCR2, CXCR4, CYBB, CYFIP2, CYP4F3, CYRIB, CYSTM1, CYTH4, CYTIP, DCAF7, DDT, DDX3X, DDX46, DDX5, DDX60L, DEK, DENND3, DHFR, DHX15, DHX9, DIAPH2, DMXL2, DNAJA1, DNAJC13, DNAJC8, DNAJC9, DNM1L, DNMT1, DOCK5, DOCK8, DOK3, DOP1B, DUSP1, DUSP6, DUT, DYSF, EAF2, EDEM1, EDEM3, EDF1, EEF1A1, EEF1B2, EEF2, EFHD2, EGR1, EID1, EIF1AX, EIF2AK1, EIF2S2, EIF3A, EIF3E, EIF3H, EIF3K, EIF4B, EIF4EBP2, EIF4G2, EIF5A, ELANE, ELF1, ELF2, EMB, ENO1, ENPP4, ENY2, ERG, ERH, ERLIN1, ERP29, EVI2B, FAM107B, FAM111A, FAR2, FAU, FBXL5, FBXO9, FCER1G, FCGR2A, FCGR3A, FCGR3B, FCGRT, FCN1, FFAR2, FGL2, FGR, FKBP1A, FKBP5, FKBP8, FLNA, FMNL1, FNDC3B, FOS, FOSB, FOSL2, FOXN2, FPR1, FPR2, FRAT2, FTH1, FTL, FUBP1, FUS, FUT4, FXR1, G0S2, G6PD, GADD45A, GALNT1, GAPDH, GBE1, GBP1, GBP2, GBP5, GCA, GDI2, GLIPR2, GLT1D1, GLUL, GMFG, GNB4, GNG2, GOLGA4, GPAA1, GPI, GPR160, GPSM3, GPX4, GRB2, GRK6, GRN, GSN, GSTO1, GSTP1, GTF3A, GUSB, GYG1, GYS1, H1-0, H1-10, H1-3, H1-4, H2AC6, H2AZ1, H2AZ2, H3-3A, H3-3B, H4C3, HADHA, HBA1, HBA2, HBB, HCK, HCLS1, HCST, HDGF, HDLBP, HIF1A, HINT1, HIPK2, HK3, HLA-A, HLA-B, HLA-C, HLA-E, HLA-F, HLX, HM13, HMGB1, HMGB2, HMGN1, HMGN2, HNRNPA0, HNRNPA1, HNRNPA2B1, HNRNPA3, HNRNPAB, HNRNPD, HNRNPDL, HNRNPF, HNRNPH1, HNRNPH3, HNRNPLL, HNRNPM, HNRNPR, HNRNPU, HNRNPUL1, HP, HP1BP3, HSD17B12, HSP90AA1, HSP90AB1, HSP90B1, HSPA1A, HSPA5, HSPA8, ICAM3, IDS, IER2, IFI16, IFI6, IFIT2, IFIT3, IFITM1, IFITM2, IFITM3, IFNAR1, IFNGR1, IFNGR2, IFRD1, IGF2R, IGFBP7, IGSF6, IKZF1, IL17RA, IL1R2, IL1RN, IL2RG, IL4R, ILF3, INHBA, IQGAP1, IRAK3, IRF1, IRF2, IRF2BP2, IRS2, ISG20, ITGAM, ITGAX, ITGB2, ITM2B, IVNS1ABP, JAK1, JAK3, JDP2, JMJD1C, JTB, JUNB, JUND, KCNJ15, KDELR1, KDM6B, KHDRBS1, KHSRP, KIF5B, KLF2, KLF5, KLF6, KMT2E, KPNB1, KTN1, LAIR1, LAMTOR1, LAPTM5, LCN2, LCP1, LCP2, LDHA, LENG8, LGALS3, LILRA5, LILRB2, LILRB3, LIMD2, LIMK2, LIMS1, LIN7A, LITAF, LNPEP, LPGAT1, LRG1, LRP10, LRRFIP2, LRRK2, LSM3, LSM5, LSP1, LST1, LTA4H, LTB, LUC7L3, LY6E, LY96, LYN, LYPLA1, LYST, LYZ, M6PR, MACROH2A1, MAP1LC3B, MAP3K2, MAP4K4, MARCKS, MAZ, MBNL1, MBOAT2, MBOAT7, MBP, MCL1, MCM7, MCTP2, MCU, MEGF9, METAP2, METTL9, MFSD1, MGAM, MGAT4A, MGST1, MIDN, MIS18BP1, MKI67, MME, MMP25, MMP8, MMP9, MNDA, MOB3A, MPO, MRPL51, MS4A3, MSL1, MSRA, MSRB1, MSRB3, MT-ATP6, MT-ATP8, MT-CO1, MT-CO2, MT-CO3, MT-CYB, MT-ND1, MT-ND2, MT-ND3, MT-ND4, MT-ND4L, MT-ND5, MTDH, MX2, MXD1, MYADM, MYB, MYH9, MYL12A, MYL6, MYO1F, MZT2A, MZT2B, NAA38, NABP1, NAMPT, NAP1L1, NASP, NCF1, NCF2, NCF4, NCOA1, NCOA7, NDUFA2, NDUFA3, NDUFB1, NDUFB11, NDUFB2, NDUFB4, NDUFB9, NDUFS5, NDUFS6, NFATC2IP, NFIL3, NFKBIA, NFKBIZ, NIBAN1, NINJ1, NKG7, NKTR, NMI, NOL7, NONO, NOP10, NPC2, NPM1, NSA2, NSUN5, NUCB2, NUCKS1, NUCLEOLIN, NUDT3, NUMB, NUSAP1, OGFRL1, OLR1, ORAI2, OSBPL8, OSCAR, OST4, P2RY13, P4HB, PA2G4, PABPC1, PADI4, PAG1, PAIP2, PARK7, PARP14, PARP8, PARP9, PAXBP1, PCBP1, PCBP2, PCMT1, PCNA, PDCD6IP, PDE4D, PDHA1, PDIA3, PDIA6, PDXK, PDZD8, PELI1, PFKFB3, PFN1, PGD, PGS1, PHACTR1, PHACTR2, PHC2, PHF21A, PHIP, PICALM, PIK3AP1, PILRA, PIM1, PKM, PLAC8, PLAUR, PLBD1, PLCG2, PLEK, PLP2, PLXNC1, PNN, PNP, PNPLA2, PNRC1, POLE3, POLE4, POLR2L, POMP, PPIA, PPM1B, PPM1G, PPP1R15A, PPP1R18, PPP2R5A, PRAM1, PRDX3, PRDX5, PRELID1, PREX1, PRKAA1, PRKCB, PRKCSH, PRKDC, PRMT2, PROK2, PRP4K, PRTN3, PSAP, PSMA4, PSMA7, PSMB2, PSMB7, PSMB9, PSMD7, PSME1, PTAFR, PTBP1, PTDSS1, PTEN, PTGS2, PTMA, PTPN18, PTPN22, PTPN7, PTPRC, PTPRE, PXN, PYGL, PYURF, QKI, QPCT, QSOX1, R3HDM4, RAB11FIP1, RAB13, RAB27A, RAB31, RAB32, RAB5B, RAC1, RAD23A, RAE1, RAF1, RALB, RAN, RAP1A, RASSF2, RASSF3, RASSF5, RBBP4, RBBP7, RBM17, RBM25, RBM3, RBM39, RBM47, RBM8A, RBMX, RBX1, RCOR1, RESF1, RETN, RGCC, RGL4, RGS2, RHOG, RICTOR, RIF1, RIOK3, RNASE2, RNASE3, RNASEH2C, RNASET2, RNF10, RNF13, RNF130, RNF149, RNF213, RNF24, RNPS1, ROMO1, RPA3, RPL10, RPL10A, RPL11, RPL12, RPL13, RPL13A, RPL14, RPL15, RPL18, RPL18A, RPL19, RPL21, RPL22, RPL22L1, RPL23, RPL23A, RPL24, RPL26, RPL27, RPL27A, RPL28, RPL29, RPL3, RPL31, RPL32, RPL34, RPL35, RPL35A, RPL36, RPL37, RPL37A, RPL38, RPL39, RPL4, RPL41, RPL5, RPL6, RPL7, RPL7A, RPL8, RPL9, RPLP0, RPLP1, RPLP2, RPN1, RPN2, RPS10, RPS11, RPS12, RPS13, RPS14, RPS15, RPS16, RPS17, RPS18, RPS19, RPS2, RPS20, RPS21, RPS23, RPS24, RPS25, RPS26, RPS27A, RPS27L, RPS28, RPS29, RPS3, RPS3A, RPS4X, RPS5, RPS6, RPS7, RPS8, RPS9, RPSA, RRAGD, RRM1, RRM2, RSL24D1, RSU1, RTN3, RUNX1, S100A11, S100A12, S100A4, S100A6, S100A8, S100A9, S100P, SAMSN1, SAT1, SCD, SCP2, SCPEP1, SDCBP, SEC11A, SEC14L1, SEC31A, SEC61B, SEC61G, SEC63, SECTM1, SELL, SELPLG, SEMA4D, SERBP1, SERF2, SERINC1, SERPINA1, SERPINB1, SERPINB10, SERPINB6, SERTAD2, SET, SF3B5, SFPQ, SH3BGRL, SH3BGRL3, SH3GLB1, SHISA5, SHKBP1, SLC11A1, SLC12A6, SLC22A15, SLC25A3, SLC25A37, SLC25A5, SLC2A3, SLC2A5, SLC36A4, SLC44A1, SLC44A2, SLC6A6, SLC75A1, SLCO3A1, SLFN13, SLPI, SMAP2, SMARCA2, SMC1A, SMC2, SMC3, SMC4, SMCHD1, SNRNP200, SNRPB, SNRPD1, SNRPD2, SNRPD3, SNRPE, SNRPF, SNRPG, SNX10, SNX3, SOCS3, SOD2, SORL1, SORT1, SP100, SP110, SPCS1, SPCS3, SPG21, SPI1, SPINT2, SPN, SPTBN1, SPTLC2, SREK1, SRGN, SRP72, SRP9, SRRM1, SRSF10, SRSF11, SRSF2, SRSF3, SRSF6, SRSF7, SRSF9, SSBP1, SSH2, SSR1, SSR3, SSR4, ST13, STAT1, STAT5B, STEAP4, STING1, STK10, STK17B, STK4, STMN1, STOM, STT3B, STX11, STX3, SUCO, SUMO2, SUMO3, SURF4, SUZ12, SVIP, SYK, SYNCRIP, SYNE1, SYPL1, TACSTD2, TAF15, TAF7, TAGAP, TAGLN2, TAP1, TAPBP, TBCA, TBL1XR1, TECR, TESC, TET2, TEX14, TFDP1, TGFB1, THEMIS2, TIMP2, TKT, TLE3, TLN1, TLR1, TLR2, TM9SF2, TMED2, TMED9, TMEM123, TMEM154, TMEM170B, TMEM219, TMEM258, TMEM50A, TMEM87A, TMOD3, TMPO, TMSB4X, TMX1, TNFAIP2, TNFAIP8, TNFRSF10C, TNFRSF1B, TNFSF10, TNFSF13B, TOMM7, TOP2A, TOP2B, TOPBP1, TOR1AIP1, TPI1, TPM4, TPP1, TPR, TPT1, TRA2B, TRAM1, TREM1, TRIB1, TRIM22, TSC22D3, TSEN34, TSPAN2, TSPO, TTC3, TUBA1A, TUBA1B, TUBB, TXNIP, TYMP, TYMS, TYROBP, U2SURP, UBA52, UBALD2, UBB, UBC, UBE2B, UBE2D1, UBE2D3, UBE2I, UBE2J1, UBE2L3, UBE2R2, UBN1, UGCG, UGP2, UQCR10, UQCRFS1, UQCRH, UQCRQ, USP1, USP10, USP15, UXT, VAMP3, VAMP8, VAPA, VASP, VAT1, VCL, VIM, VMP1, VNN2, VPS29, VPS35, VRK1, VSTM1, WAS, WASF2, WBP2, WDR1, WDR26, WDR83OS, WIPF1, XAF1, XBP1, XPO1, XPO6, XRCC5, XRCC6, YBX1, YPEL3, YPEL5, YWHAB, YWHAE, YWHAH, YWHAQ, YWHAZ, ZC3HAV1, ZDHHC3, ZFP36, ZFP36L1, ZNF207, ZRANB2, ZYX
Column: DataSheet_2.xlsx-S10_LDNClstMarker-Table_S10_This_table_captures_the_fold_changes_of_all_DEGs_comparing_cells_from_one_subset_to_all_other_subsets_within_LDNs_cluster_markers_of_LDN
Caption: Click here for additional data file

Genes (963): ABCF1, ABHD17A, ABI3, ABLIM1, ACIN1, ACTB, ACTG1, ACTN4, ACTR2, ACTR3, ADAM10, ADAM8, ADAMTS1, ADAR, ADD1, ADD3, AHNAK, AIF1, AKAP13, AKAP9, AKNA, AKR1C3, ALDOA, ALOX5AP, ANKRD11, ANKRD12, ANP32B, ANXA1, ANXA2, ANXA6, AOAH, APLP2, APMAP, APOBEC3C, APOBEC3G, APOL6, ARAP2, AREG, ARF1, ARHGAP15, ARHGAP25, ARHGAP30, ARHGAP9, ARHGEF1, ARHGEF3, ARID1A, ARID1B, ARID4B, ARIH2, ARK2C, ARL4C, ARL6IP4, ARL6IP5, ARPC1B, ARPC2, ARPC3, ASH1L, ATF4, ATF7IP, ATM, ATP1B3, ATP2B4, ATP6V0E1, ATRX, ATXN7L3B, AURKAIP1, B2M, B3GNT7, BAZ1A, BAZ2A, BBLN, BBX, BCLAF1, BDP1, BHLHE40, BIRC6, BLOC1S1, BOD1L1, BPTF, BRD10, BRD2, BRD4, BRK1, BST2, BTF3, BTG1, BTG2, BTN3A1, BTN3A2, BZW1, C12orf75, C1orf162, C1orf21, C1orf56, C9orf78, CALM1, CALM2, CALR, CANX, CAP1, CAPN2, CAPNS1, CAPZA1, CAPZB, CARD16, CASP1, CASP8, CAST, CBLB, CCDC69, CCDC88C, CCL4, CCL5, CCND2, CCNI, CCNL1, CCSER2, CCT3, CD2, CD226, CD247, CD37, CD38, CD3E, CD44, CD48, CD52, CD53, CD69, CD7, CD74, CD81, CD96, CDC42SE1, CDK13, CDV3, CEBPB, CELF2, CEP350, CEP78, CFL1, CFLAR, CHCHD2, CHD1, CHD2, CHD3, CHD4, CHD9, CHMP5, CHST2, CLDND1, CLIC1, CLIC3, CLINT1, CLK1, CMC1, CMIP, CNN2, CNOT1, CNOT2, CNOT6L, COMMD6, COPA, CORO1A, COTL1, COX4I1, COX5B, COX6A1, COX6B1, COX6C, COX7A2, COX7C, COX8A, CREBBP, CREBRF, CREM, CRIP1, CSDE1, CSNK1D, CSNK1G2, CST3, CST7, CTBP2, CTDNEP1, CTSC, CTSW, CX3CR1, CXCR4, CYBA, CYFIP2, CYLD, CYTH1, CYTIP, DAZAP2, DBI, DDIT4, DDX17, DDX21, DDX24, DDX3X, DDX46, DDX5, DDX6, DDX60, DDX60L, DEK, DHRS7, DHX36, DIAPH1, DIP2A, DNAJA1, DNAJB14, DNAJC1, DNM2, DNMT1, DNTTIP2, DOCK2, DOCK8, DRAP1, DSTN, DTX3L, DUSP1, DUSP2, DYNC1H1, EDF1, EEF1A1, EEF1B2, EEF1D, EEF2, EFCAB14, EFHD2, EID1, EIF1, EIF2AK1, EIF2AK2, EIF3A, EIF3E, EIF4B, EIF4EBP2, EIF4G2, EIF4G3, EIF5, ELF1, ELF2, EMB, EMP3, EP300, EPB41, EPC1, EPSTI1, ESYT2, ETS1, EVI2B, EWSR1, EZR, FAM107B, FAU, FBXO7, FCER1G, FCGR3A, FCN1, FCRL6, FGFBP2, FIS1, FKBP8, FLNA, FMNL1, FNBP1, FNBP4, FOS, FOSB, FOSL2, FOXN3, FOXP1, FTH1, FTL, FUBP1, FUS, FXYD5, FYN, G3BP1, G3BP2, GADD45B, GAPDH, GATA3, GATAD2A, GBP1, GBP4, GBP5, GCC2, GGNBP2, GIMAP7, GK5, GLG1, GLS, GNAI2, GNAS, GNB1, GNG2, GNPTAB, GOLGA4, GPX4, GRB2, GSAP, GSN, GZMB, GZMH, GZMK, GZMM, H1-10, H1-2, H1-3, H1-4, H3-3A, HBB, HCLS1, HCST, HDAC1, HECTD1, HELZ, HELZ2, HERC1, HERC5, HINT1, HIPK1, HIPK2, HLA-A, HLA-B, HLA-C, HLA-DRA, HLA-DRB1, HLA-E, HLA-F, HNRNPA1, HNRNPA2B1, HNRNPA3, HNRNPC, HNRNPD, HNRNPDL, HNRNPH3, HNRNPL, HNRNPM, HNRNPR, HNRNPU, HNRNPUL1, HP1BP3, HSH2D, HSP90AA1, HSP90AB1, HSP90B1, HSPA5, HSPA9, IDS, IER2, IER5, IFI16, IFI27L2, IFI35, IFI44, IFI44L, IFI6, IFIT1, IFIT3, IFITM1, IFITM2, IFITM3, IGF2R, IGFBP7, IKZF1, IKZF3, IL18R1, IL18RAP, IL2RB, IL2RG, IL32, IL7R, ILF3, INPP4A, INPP5D, IQGAP1, IQGAP2, IRF1, IRF2BP2, IRF7, ISG15, ISG20, ITGA4, ITGAL, ITGAM, ITGAX, ITGB2, ITGB7, ITSN2, IVNS1ABP, JAK1, JUN, JUNB, JUND, KANSL1, KAT6A, KCNAB2, KDM2A, KDM5A, KHDRBS1, KIF2A, KIF5B, KIR2DL4, KIR3DL2, KLF13, KLF2, KLF3, KLF6, KLRB1, KLRC1, KLRC2, KLRF1, KMT2A, KMT2C, KMT2E, KPNB1, LAMP1, LAMTOR4, LAP3, LASP1, LBH, LCP1, LCP2, LDHA, LDHB, LENG8, LGALS1, LGALS9, LITAF, LLGL2, LNPEP, LPCAT1, LPGAT1, LRRFIP1, LSM14A, LST1, LTB, LUC7L3, LY6E, LYN, LYST, LYZ, MACF1, MAFF, MAN1A2, MAP3K8, MAP7D1, MAPK1, MAPKAPK2, MAPRE1, MAPRE2, MATK, MBNL1, MBP, MCL1, MCTP2, METRNL, MGAT4A, MIDN, MIER1, MIF, MLLT6, MRPL41, MSN, MT-ATP6, MT-ATP8, MT-CO1, MT-CO2, MT-CO3, MT-CYB, MT-ND1, MT-ND2, MT-ND3, MT-ND4, MT-ND4L, MT-ND5, MT-ND6, MT2A, MTDH, MTPN, MX1, MX2, MXD4, MYBL1, MYCBP2, MYH9, MYL12A, MYL6, MYO1F, MYO1G, MYO9B, MYOM2, N4BP1, NACA, NAP1L1, NASP, NBEAL1, NCAM1, NCKAP1L, NCOA1, NCOR1, NDUFA13, NDUFA2, NDUFA3, NDUFA6, NDUFB1, NDUFB2, NDUFC2, NEDD8, NEMF, NFATC2, NFKBIA, NHERF1, NIPBL, NKG7, NKTR, NMI, NONO, NOP10, NR3C1, NR4A2, NSA2, NSD1, NT5C3A, NUB1, NUCB2, NUCKS1, NUCLEOLIN, NUFIP2, OAS1, OAS2, OAS3, OASL, OAZ1, OFD1, OGT, OPTN, OS9, OSBPL8, OST4, PABPC1, PAFAH1B1, PARP14, PARP8, PARP9, PCM1, PDCD4, PDE4D, PDIA3, PDIA6, PET100, PFDN5, PFN1, PGAM1, PHF11, PHF20, PHF3, PHIP, PIK3IP1, PIK3R1, PIP4K2A, PITPNC1, PJA2, PKN1, PLAAT4, PLAC8, PLEK, PLEKHA2, PLSCR1, PNISR, PNN, PNRC1, POLR2L, PPDPF, PPIA, PPIB, PPM1G, PPM1K, PPP1R12A, PPP1R15A, PPP1R18, PPP2R5A, PPP2R5C, PPP2R5E, PRDM1, PRDM2, PRELID1, PREX1, PRF1, PRKACB, PRKCB, PRKCH, PRKX, PRP4K, PRPF40A, PRPF8, PRRC2B, PRRC2C, PRSS23, PSAP, PSIP1, PSMB4, PSMB9, PSMD7, PSME2, PTBP1, PTBP3, PTGDS, PTK2B, PTMA, PTP4A2, PTPN12, PTPN18, PTPN4, PTPN7, PTPRC, PTPRE, PXN, PYHIN1, QKI, RAB11FIP1, RAB14, RAB27A, RAB8B, RABGAP1L, RAC2, RAD21, RAMP1, RAP1B, RAPGEF1, RASA2, RASA3, RASGRP1, RASSF1, RASSF5, RB1CC1, RBBP6, RBBP7, RBL2, RBM25, RBM33, RBM38, RBM39, RBM5, RBM6, REL, RESF1, REST, RHOA, RHOF, RICTOR, RIOK3, RNF125, RNF19A, RNF213, RO60, ROCK1, RORA, RPL10, RPL10A, RPL11, RPL12, RPL13, RPL13A, RPL14, RPL15, RPL17, RPL18, RPL18A, RPL19, RPL21, RPL22, RPL23, RPL23A, RPL24, RPL26, RPL27, RPL27A, RPL28, RPL29, RPL3, RPL30, RPL31, RPL32, RPL34, RPL35, RPL35A, RPL36, RPL36A, RPL36AL, RPL37, RPL37A, RPL38, RPL39, RPL4, RPL41, RPL5, RPL6, RPL7, RPL7A, RPL8, RPL9, RPLP0, RPLP1, RPLP2, RPN2, RPS10, RPS12, RPS13, RPS14, RPS15, RPS15A, RPS16, RPS17, RPS18, RPS19, RPS19BP1, RPS2, RPS21, RPS23, RPS24, RPS25, RPS26, RPS27, RPS27A, RPS28, RPS29, RPS3, RPS3A, RPS4X, RPS5, RPS6, RPS7, RPS8, RPS9, RPSA, RRBP1, RSAD2, RSF1, RTN4, RUNX3, S100A10, S100A11, S100A4, S100A6, S100A8, S100A9, S1PR5, SAMD9, SAMD9L, SAMHD1, SATB1, SBDS, SCAF11, SCAND1, SDF4, SEC31A, SEC61G, SELL, SELPLG, SEMA4D, SERF2, SERPINB1, SETD2, SETX, SF1, SF3B1, SF3B2, SF3B5, SFPQ, SH2D1A, SH2D1B, SH2D2A, SH3BGRL3, SH3GLB1, SH3KBP1, SHFL, SHISA5, SIPA1, SKAP1, SLA, SLAMF7, SLC38A1, SLC38A2, SLC44A2, SLFN12L, SLFN5, SLTM, SMAP2, SMARCA2, SMARCA5, SMARCC1, SMC3, SMCHD1, SMG1, SNRK, SNRNP200, SNRPD2, SON, SORL1, SP100, SP110, SPCS3, SPN, SPOCK2, SPON2, SPTAN1, SPTBN1, SPTLC2, SPTSSB, SREK1, SRP14, SRP72, SRPK2, SRRM2, SRSF10, SRSF11, SRSF4, SRSF5, SRSF7, SSBP3, SSH2, SSNA1, STAT1, STAT2, STAT3, STAT4, STK10, STK17A, STK17B, STK38, STK4, STOM, SUMO2, SUN2, SUPT16H, SYAP1, SYNCRIP, SYNE1, SYNE2, SYNRG, SYTL3, TACC1, TAF10, TAF15, TAF1D, TAGLN2, TAP1, TAP2, TAPBP, TAX1BP1, TBX21, TC2N, TCF7, TERF2IP, TFDP2, TGFBR3, TGOLN2, THOC2, TLE4, TLE5, TLN1, TM9SF3, TMA7, TMBIM6, TMC8, TMED10, TMEM123, TMEM258, TMF1, TMOD3, TMSB10, TMSB4X, TMX4, TNFAIP3, TNFRSF18, TNFRSF1B, TNFSF10, TOMM7, TOP2B, TPM3, TPR, TPT1, TRAF5, TRANK1, TRAPPC1, TRAPPC10, TRIM22, TRIP12, TSC22D3, TSPAN14, TSPO, TTC3, TTC38, TUBA1A, TXNIP, TYMP, TYROBP, U2SURP, UBA52, UBALD2, UBB, UBC, UBE2L6, UBL5, UHMK1, UPP1, UQCR10, UQCR11, UQCRB, UQCRH, UQCRQ, URI1, USP15, USP34, USP47, USP7, UTRN, VAV3, VCP, VIM, VPS13C, VPS4B, WAC, WAS, WASF2, WBP11, WDR26, WDR82, WIPF1, WNK1, XAF1, XCL1, XCL2, XRCC5, XRN1, XRN2, YME1L1, YPEL3, YPEL5, YTHDC1, YWHAB, YWHAZ, YY1, ZAP70, ZBP1, ZBTB1, ZBTB38, ZBTB44, ZBTB7A, ZC3H13, ZC3HAV1, ZCCHC2, ZEB2, ZFP36, ZFP36L2, ZNF292, ZNF394, ZRANB2
Column: DataSheet_2.xlsx-S16_NKClusterMar-Table_S16_This_table_identifies_the_cluster_markers_identified_within_NK_cells_subsets
Caption: Click here for additional data file

Genes (194): ACIN1, ACTG1, AHNAK, AKR1C3, ANP32B, ANXA6, APBB1IP, ARF6, ARHGAP25, ARHGAP30, ARHGDIA, ARHGEF6, ARPC1B, ATP8B2, BCAS4, BCL3, BIN1, BIN2, BRD8, BTN3A1, BTN3A3, CALR, CCDC82, CCT3, CCT5, CCT6A, CD247, CD300A, CD37, CD3E, CD52, CD74, CDK5RAP3, CFL1, CHD3, CHURC1, CLIC1, CLIC3, CNN2, CORO1A, COX4I1, CRIP1, CXCR4, DAZAP2, DDX3Y, DDX42, DDX5, DENND2D, DIAPH1, DIP2A, DOK2, DYNLL1, EEF2, EHD1, EIF2AK2, EIF3C, EIF3F, EIF3L, EIF4B, EIF4G2, EPSTI1, ETS1, FAM111A, FBXW5, FCGR3A, FCGR3B, FOS, FOSB, FTH1, GIMAP1, GIMAP4, GIMAP7, GLT8D1, GNPTAB, GOLGA8A, H1-3, H4C3, HADHA, HDDC2, HERC4, HLA-C, HLA-DRB5, HLA-F, HMGN3, HOPX, ICAM3, IFI27, IFI44, IFI44L, IFI6, IFITM1, IFITM2, IFITM3, IGF2R, IKZF2, IL10RA, IL16, IL27RA, IL2RG, IL32, ITGB1, JADE2, JAK1, JUND, KLF13, KLF2, KLF3, LCK, LENG8, LNPEP, LY6E, MACF1, MAP3K8, MATK, MBP, MICOS10, MX1, MYL12A, NAP1L1, NBEAL1, NDUFB7, NEDD8, NHERF1, NOSIP, NPRL2, OASL, OSTF1, PBXIP1, PCBP2, PER1, PFN1, PLAAT4, PPDPF, PSMB8, PSMB9, PSTPIP1, PTGDR, PTGDS, PTMA, PTPRC, PURA, RAC2, RAD50, RASAL3, RCSD1, RESF1, S100A8, S100A9, S1PR4, SAFB, SAMD3, SERTAD1, SETD2, SETD3, SF1, SF3B1, SH2D1A, SH3BGRL3, SLC25A3, SLFN5, SOCS3, SP110, SPTBN1, SRSF3, STK11, SUN2, SYNE1, SYNE2, SYTL1, TAGLN2, TBC1D10C, TEX264, TLE5, TMEM63A, TNFAIP8, TNFRSF14, TNFRSF1B, TOP2B, TRAF3IP3, UBR5, UBTF, UBXN1, USO1, USP28, VAMP2, VASP, VPS13C, XAF1, ZAP70, ZC3H11A, ZC3H13, ZFP36, ZKSCAN1, ZNF518A
Column: DataSheet_2.xlsx-S18_Cd16CD8-Table_S18_DEGs_identfied_by_comparing_CD16_CD8T_cells_in_severe_and_non-severe_to_healthy_All_are_called_at_p_adj_0_05
Caption: Click here for additional data file

Genes (133): ACTB, AKR1C3, AREG, ARHGAP30, BCL3, CCNL2, CD247, CD300A, CD74, CEP78, CFL1, CITED2, CLIC3, CLU, CMTM5, CSNK1G2, CXCR4, CXXC5, DDX39B, DDX3X, DMTN, DOK2, DUSP1, DYNLL1, EEF2, EHD1, EIF2AK2, EIF3F, EPSTI1, F13A1, FCGR3A, FCGR3B, FGFBP2, FOS, FOSB, FTL, GADD45B, GIMAP1, GIMAP7, GNAS, GNLY, GOLGA8A, GPRIN3, H2AC6, HDDC2, HEXIM1, HLA-F, HMGN3, HOPX, HSP90AB1, IER2, IER5, IFI27, IFI44, IFI44L, IFI6, IFIT3, IFITM1, IFITM3, IGF2R, IL16, IL2RB, IL32, ISG15, ITGA2B, ITGB2, ITGB3, JUN, KLF13, KLRB1, LY6E, MATK, MED15, METRNL, MTURN, MX1, MX2, MYL9, MYO1F, NAP1L1, NFKBIZ, NLRP1, NOSIP, NR4A2, NRGN, OAZ1, PARP9, PF4, PFN1, PIM1, PLSCR1, PPBP, PPDPF, PPP1R10, PRKAR2B, PTGDR, PTGS1, PYHIN1, RASSF1, RASSF4, RTKN2, S100A8, S100A9, S1PR5, SERF2, SERTAD1, SH2D1B, SH3BGRL3, SLC25A3, SNCA, SOCS3, SORL1, SPARC, STK17B, SYNE1, TAGLN2, TBC1D10C, TEX264, TIMP1, TLN1, TMEM181, TRAF3IP3, TREML1, TRIM58, TUBB1, TYROBP, UBALD2, UGCG, UQCRC2, XAF1, YWHAH, YWHAZ, ZAP70
Column: DataSheet_2.xlsx-S18_Cd16CD8-Unnamed_4
Caption: Click here for additional data file

Paper: PMC8548832
